Paper: PMC6261202
Source: Rummagene, which extracts columns of genes from supplementary tables. Genes are given as human symbols even where the study used another organism, and not in the table's order.

Column: FSN3-6-2499-s001.docx-1-Table_S2_Unique_to_Cu_Gly_in_HT29_1
Caption: PVDF, blocked for 2 hr, and then exposed to primary antibodies (Supporting Information Table **S1**)  Click here for additional data file
Genes (18): PRKCSH, H2AX, UBA52, PSMA7, MYO1C, RPL24, AGR2, HINT1, AKR7A3, EEF1A1, NUDC, MCM5, RPL19, CTPS1, RPS6, HSP90B1, OSBP, MRPS23

Column: FSN3-6-2499-s001.docx-2-Table_S3_Unique_to_Cu_OAC_in_HT29_1
Caption: PVDF, blocked for 2 hr, and then exposed to primary antibodies (Supporting Information Table **S1**)  Click here for additional data file
Genes (31): RPL28, PNP, BAG3, PDCD5, PSMB4, LARP4, DBNL, HSPH1, RAD23B, POF1B, AKR1C3, RPS15, PDIA3, DDX39A, POLD3, HSPA1B, RPL10, PPIA, MMAB, UBXN4, SERPINH1, PPA1, MAP4, HSPA6, PARP1, AGRN, CHORDC1, DNAJA1, DNAJB1, PHB2, SEC61B

Column: FSN3-6-2499-s001.docx-4-Table_S5_Unique_to_Cu_Pro_in_HT29_1
Caption: PVDF, blocked for 2 hr, and then exposed to primary antibodies (Supporting Information Table **S1**)  Click here for additional data file
Genes (9): THRAP3, PRDX4, JUP, NOP58, RUVBL1, STMN1, SFPQ, G6PD, RPL7

Column: FSN3-6-2499-s001.docx-6-Table_S7_Unique_to_Cu_OAC_in_Caco-2_1
Caption: PVDF, blocked for 2 hr, and then exposed to primary antibodies (Supporting Information Table **S1**)  Click here for additional data file
Genes (6): CHORDC1, RPL31, HSPA1B, SPATS2L, CTTN, LIMA1

Column: FSN3-6-2499.nxml--Gene
Caption: analysis following a 10‐hr recovery phase after the 2‐hr copper treatment (Tables 1, 2, **3**)  Increased protein expression in Caco‐2 cells treated with organic or inorganic copper compared to control cells (2‐hr exposure and 10‐hr recovery) with ANOVA value of p < 0.05HSPH1HSPA6DNAJB1RPS27ADKK1FLNCTMEM41BLIMA1AKR1D1HMGCS1HMOX1PSAPRAD23BSQSTM1BAG3MT2AMT1FAPLP2
Genes (17): GOLIM4, MUC5AC, ACTB, EEF1B2, KRT8, NUCLEOLIN, ANXA7, TALDO1, PPP2CB, AHSG, DLD, EIF3B, SAFB, ANKRD18B, PDIA4, IMMT, RAB35

Column: FSN3-6-2499.nxml--Gene_name
Genes (18): SQSTM1, LIMA1, HSPH1, RAD23B, HSPA6, MT1F, APLP2, DKK1, PSAP, DNAJB1, BAG3, HMGCS1, RPS27A, FLNC, AKR1D1, HMOX1, TMEM41B, MT2A
